Paper: PMC4743177
Gene lists read by software from the paper's tables and supplementary files (Rummagene). Names were converted to human gene symbols, whatever the organism studied; row order is not kept.

Column: 12917_2016_Article_649.nxml--Name
Caption: (rejection) to 9 (complete agreement). Statements and scenarios are presented in Tables 2 and **3**  Veterinarians agreement with euthanasia or else in nine different euthanasia scenarios in small animal practice“Convenience euthanasia”F1F2F3F4F5“Owner’s refusal to euthanize”F6F7“Notification”F8“Responsibility”F9
Genes (14): RPS21, PSMD1, RPS17, RPS5, RPS20, RPS15, RPS24, RPS26, RPS16, RPS25, RPS13, RPS18, RPS19, RPS23

Column: 12917_2016_Article_649.nxml--Scenarios
Genes (7): F2, F8, F7, F5, ATP5PF, F9, F3
